Paper: PMC6771495 (part 1 of 4)
Source: Rummagene, which extracts columns of genes from supplementary tables. Genes are given as human symbols even where the study used another organism, and not in the table's order.

Column: PRCA-13-na-s002.xlsx-C-N-C_N_Master_tamoxifen-Unnamed_0; PRCA-13-na-s002.xlsx-C-N-C_N_Master_tamoxifen-Unnamed_73; PRCA-13-na-s002.xlsx-C-N-C_N_Master_tamoxifen-Unnamed_143; PRCA-13-na-s002.xlsx-C-N-C_N_Master_tamoxifen-Unnamed_252; PRCA-13-na-s002.xlsx-C-N-C_N_Master_tamoxifen-Unnamed_399
Caption: the localized change in abundance in the nuclear (Sn) or cytoplasmic (Sc) subcellular compartments (**Table S3**)  Supporting Information  Click here for additional data file
Genes (2197): CENPB NDUFB1 MYL2 GDI1 GET3 TPD52L1 RMDN1 TIMM13 CGGBP1 SNRPC DDX5 KPNA2 KLHL22 P4HA1 RPL38 VAPB PCNA TP53I3 SREK1 PCMT1 DYNLL2 MRI1 SORD RPL35A CD99 RAP1A TXNDC12 MTX2 CISD1 SRRM1 DDX39B SETX YWHAH HPRT1 RAE1 SBSN AKAP8 DHRS1 CMPK1 LRRC59 IGF1R SLC25A5 HCCS AHCY RBM28 DDX18 NDUFV2 ESYT1 CST3 HNRNPA2B1 TUBAL3 CBR3 SPRR3 CZIB TUBB4B CSTF1 PODXL P2RX4 TWF1 DMXL1 PPP2R5E SNRPD2 KLC1 OCLN MRPL53 THOC7 SLC35A4 ABCC8 PLS1 GTF3C5 KYNU FBP1 KHDRBS1 MRPL14 HAUS3 SEPHS1 CBX1 CALR LRPPRC PNP SGSH DNAJB1 MRPL38 EBP STX12 SMARCD2 RPL27A DCTN2 BSPRY CKB SEPTIN8 ERLIN1 NUP62 KRT2 CAPN1 GSTP1 RAB14 AP1G1 HDAC1 SNW1 BCL7C SUMF2 POLE3 FKBP5 TAGLN2 RPL11 MTUS2 SRI SNAPIN MPZL2 PEX14 ACAT1 HNRNPK TMLHE NDUFS3 TBCB P4HA2 ARF5 RPL19 ARL2 RPL31 NNT CA12 PPP1CA DNAH2 AKR7A2 TIMM44 RAP2C PSMB5 TACSTD2 RALB PNPO SNRPD1 C3 RTRAF PDHA1 YWHAQ GRHPR CD55 ERH NSDHL FREM2 FANCA NLRC4 RO60 CHID1 MRPS16 GPC6 CCAR2 GAA RPS15 P4HB CORO1C NOP16 PSMA2 CSRP1 SNRPF MYOF PSME1 RPL27 STUB1 NFU1 AP2B1 MESD STXBP3 TOMM20 H1-10 PSMB2 POLR2D S100A10 PPL MAPK15 RRBP1 VPS29 TPBG RPL23A IQGAP1 SERPINB12 MTOR NRCAM LHPP NAMPT ENO1 PUDP RPL32 H1-4 TOMM70 GLG1 ISY1 CALU FH RTCB COPB1 SAP30BP NT5E RPS8 RAB27A POR PELP1 RAB3A TXNL1 NHERF1 SLC25A24 BCAT2 TMEM258 FKBP11 SLC25A3 SDCBP SEC11A CEACAM5 MCM2 KPRP HDGFL2 THOC6 HMBS PFN1 MAVS RPL7 ACOT9 METAP1 PSMD4 PFN2 ETHE1 IGSF1 H1-2 MRPL43 HNRNPH3 UBE2I CCT6A FTH1 CEACAM6 TOMM22 TSN TPRKB EPRS1 MUC1 METAP2 APCS PCBP2 ACADS NFS1 ALDH18A1 ATP5MG LAMTOR5 CDC42 H1-0 PSPH SNRPA1 S100A16 EIF5 CST2 HINT2 HAT1 TXN2 GLO1 PLOD3 HMGCL CHCHD3 NDUFA8 PRKRA PPP4R3B MYH14 ADRM1 C1QBP STIP1 ARRB1 U2AF2 ZNF326 UQCRC1 COPE REEP5 NDUFV1 HTATIP2 DNAJA3 PKP1 EIF2AK2 CRYAB PYCARD MLYCD RIDA PRMT6 PRSS8 PSMA7 GOLPH3 PTRHD1 DUT MRM3 FASN COQ9 BUD31 RER1 NHERF2 SPTBN1 DTD1 TXNL4A ATP8B3 LTN1 SCP2 ERGIC1 TRMT10C ITGA5 GAPDHS EEA1 COX4I1 COL6A3 NOP56 RPS2 DAAM1 RBP3 HNRNPA0 MRPL2 ZNF512B SSR1 DBT TGM4 LYN MMGT1 RPP14 OCIAD2 MBLAC2 MYCBP EDF1 CKMT2 CDH1 MAN2B1 CLIP1 FECH GNPDA1 NENF MANF TUBB4A RPL13 REXO2 BLVRB TNNC1 NDUFAF2 HINT1 RIMS4 IDH3B LSS VDAC1 LEMD2 HP1BP3 MCCC2 CIRBP TJP1 MYO18A GNAQ PAF1 ACO2 G3BP2 TGM1 CHMP5 RTN3 EIF5A BCAS2 FLNA NDUFB11 STATH SYNE2 NPEPPS PPM1A S100A7 APRT NME1 ATP6V1D STMN1 ERO1A DNMT1 DDX27 VCP HSPA1A ASPRV1 RPL36 RAB35 SLC25A4 MRPL32 DDX17 DDX1 MECR SDC4 PRDX4 NAGK RAB5B RPL17 CD276 SF3A2 MRPL13 COA7 XTBD1 CD58 YWHAB MYO6 GTF2I ASS1 SLC25A1 NXN LGALS1 ELAVL1 BANF1 DDX42 RAP2B JUP RPL34 FDFT1 CHD4 CCT5 MYO1B ECI2 CD2BP2 NAP1L4 COXFA4 NONO COA6 MORF4L2 LGALS3BP TOR1A ITPR3 KNDC1 MLPH EEF1A2 SPCS3 GDI2 GPR161 SYNCRIP TIMM50 PSMD8 NDUFS2 MDH2 PITPNB PFDN5 SMARCD3 PAK1IP1 C9 PGK1 CD81 MDH1 TNFAIP8 SRP54 MACROH2A1 SNRNP200 TSLIG3B PPP1R9B SRSF5 PA2G4 POLR2G MRPS18A RAD23A PAIP1 DOCK6 EIF5B OPA1 PLEC CRABP2 PSMC6 DLG3 GNPNAT1 PDCD5 PI4K2A CHLSN RAD50 CNPY3 IST1 ITFG1 MRPS28 CTSH STAT1 PARP1 LYAR SUCLA2 ITGB6 COPS7A APEX1 MRPS7 MTCH2 POLR2E SDF2L1 XPNPEP3 BAG3 WDR1 ACOT7 PDZD11 UBFD1 EWSR1 NGDN NPM3 PRXL2A NECTIN2 XRN2 RPL12 RPL7A PRPF4 PRDX1 GOLGB1 TFAM TST ACBD3 THOC1 ACP2 ENPP1 SMU1 RPS14 GRPEL1 KRR1 EMC7 FAM20B HARS2 GSTO1 CPSF2 LAP3 CAPZB PRPSAP1 ACP3 ASAH1 MRPS31 SYNGR2 LGALS7 SNRPD3 STX3 TARS1 GOT1 PACSIN2 TPT1 TTR PSMD1 SELENOT NAP1L1 PKIB BCAM RAB4B MYBPC3 NMNAT1 CBR1 ME2 IDI1 DPM1 PGAM5 CKAP4 CEP192 TTN CYB561 GALNT12 RAB4A ECHS1 YIPF2 PYGB DCTN3 TGM3 TMEM167A HK1 B2M RAB5C ALDH4A1 ZYX CBX5 CYB5A PRPF38A LIG3 CPOX SF3B2 ISG15 RBBP7 PSMB6 TMEM43 OSTC INTS3 FUNDC2 GABARAPL2 ARL8A UNC45A TPP1 MSRA RPS24 RAB32 CYB5R1 SDHA HSPA8 SSBP1 PREP PSMB7 COPS8 CCT7 SMC1A ACTN1 TSFM TRAP1 PLOD2 A2ML1 PDE6D H1-5 LAS1L PSMC5 PSMD10 MTHFD1 KPNB1 TMEM205 TCP1 SF1 RPL6 WDR12 HSPH1 SMIM5 FLNC ETFB DAP3 DPF2 DNASE2 SARNP MCM7 DNAJC5 RAB25 CA2 PRDX2 SDSL SUCLG2 COIL NIFK HDHD3 ARF4 LGMN ACIN1 SF3B3 SNTB2 GFER MIA2 NIPSNAP1 UBQLN1 ABRACL NDUFS7 CTTN EMC3 TMEM63B RPS13 DEK SMPDL3B GLA NUDC GAPDH HPCAL1 CARHSP1 ACADM MAK16 AIFM1 TIGAR LAMTOR2 SRSF11 DKC1 MGME1 PTCHD4 UROD PSME3 DAD1 PLP2 PPP1R14B HINT3 RPS23 SPCS1 SF3B6 MRPL15 SDHAF2 EPHB3 TOR1AIP1 RACK1 MGST1 ARHGAP1 S100A14 MRPL58 SFPQ NT5DC1 U2SURP MCM3 HNRNPC DCTPP1 MAT2A HAL CNPY2 ALDH7A1 IKBIP ALCAM HPDL HYOU1 M6PR CROCC HIBADH SUB1 RPS6 S100P CRNN ATPAF2 NCBP2 RPL18 CFL2 H4C1 E2F7 MPHOSPH6 CSTF2 LGALS3 PTP4A1 MRPL46 RARS1 LPCAT1 ITGAV MAT2B NUTF2 GLUD1 GBA1 LACTB2 TMED5 PSMG1 ACTL6A TUBA1C ZRANB2 MRPS35 ARFIP1 PIGK VTI1B LLPH MRPS9 RDH13 RPS5 RAB18 RABIF CMC1 TMED3 VRK1 LSM8 UBXN4 SPOUT1 PRKAR2A VAMP3 HSCB STRAP AKR1C3 DENR ASPH HMOX2 PLEKHG4B PRPF40A GOLGA2 ATP6V1A GADD45GIP1 MRPL4 ACTN3 FGB CPSF7 LSM5 ACAD9 SQSTM1 ANXA11 TUFM UGDH SND1 MATR3 SRPRB PHB2 EIF3K AHNAK SAP18 KATNAL2 MYL11 DBNL CSTF3 HSP90AB1 LETM1 SDF2 VPS45 ESD GALNT3 CTSD NDUFB10 OTUB1 TUBB SEPTIN11 USP7 PSMC2 DNAJB12 GIPC1 LAMP1 SART1 SCPEP1 TOMM40 ZNF185 MCCC1 SCARB2 CPSF6 MYDGF NAGLU CS BLMH ALDH5A1 SRSF6 MPG TRA2A RMND1 SYNJ2BP PCYOX1L AK1 KHSRP GNAI2 ACAA2 SEC13 CLTB GIPC2 ANXA3 RPL22 PRPF6 HDAC2 LRBA HSPA9 PGM3 RPS29 RPLP2 GTPBP4 HNRNPDL MGST3 BCAP31 HSP90B1 FAF2 DRG1 COX6B1 CSTA RPS11 DDOST PQBP1 HSD17B8 H3-7 MVD PIP4K2C MYH2 PRDX5 MYO1C DSTYK ATP6V1E1 NCOA5 ACAA1 SLIRP DSC1 MRPL28 EEF2 DSC3 EIF2S1 RPS3 GNA11 ETFA CTNNB1 HDDC3 MRPS15 ATP5MK CORO1B PFKL PCK2 EXOSC8 LSM6 GSTK1 EIF3F RNASET2 LUC7L3 HDDC2 NOP58 TWF2 BASP1 NR2C2AP DLD PICALM TPM1 KRT18 AKR1A1 MRRF APMAP UBA1 AGMAT AARS1 CHMP4A SEPTIN7 SF3B4 NAA50 TARDBP ATP5ME THOC5 NOP9 SRP9 MAPRE1 ATP6V0D1 FAM241A BPIFA1 HNRNPR MYL3 FUCA1 STX4 HIBCH DLAT HSP90AA1 DNAJA2 BAG1 NT5C2 GMPS CASP7 GNAI3 ATP5F1C RAB11A DHX15 PPIL3 PAFAH1B3 NCBP2AS2 SSB MRPS30 UQCRH HTN1 RET CLIC1 RSL24D1 IVD CTNNBL1 PIGS FLOT2 CKM LAMTOR1 CAV1 USP5 SPRR1B DCAF7 SIL1 ZNF787 STC2 PMPCA MAOB PSMA5 RWDD1 PCYOX1 SPAG7 YBX1 OXSR1 CSNK1A1 CRIP2 TMEM109 SLTM SEC63 BDH1 SYT1 FTL PSMD5 ETF1 SERPINH1 NIF3L1 DST SLC22A24 BZW1 RFC4 SEL1L MARCKSL1 KIF14 TAF15 MTHFS S100A3 THEM6 DNAJA1 GALC CAND1 SERBP1 SERPINB4 POF1B DCXR HSPA4 ATAD2 YWHAZ TRMT112 GCDH EMC10 LYZ SEMG1 PMM2 LDB3 TRAPPC3 RRP9 RPL30 DNAJC2 ACADVL MTA1 WDR74 MYH10 FAM162A SYNE1 PSMD12 DTYMK KRAS EEF1G PPIF SPRR1A PSMD7 PSMA3 GPD2 SNU13 TOLLIP NIPSNAP3A ANXA5 CALML3 PSIP1 COA3 PDAP1 RPF2 SEMG2 RPL9 ATP2B1 STARD10 UBE2M AKAP4 GNB2 CD63 PGRMC1 PCCB NAXE CST1 CDH2 H2AC21 ACP1 SELENOS CHMP4B PTPRF PERP TMED2 LDHA RGL1 CSDE1 H3C15 OR7D4 HSPB1 POP1 PSMD9 UBE2L3 PTGES3 MRPL40 SRSF7 TMEM192 NHLRC3 SRM TUBB6 GID8 TNPO1 PUF60 MAPK1 MCTS1 DDX46 EIF2B2 FKBP4 TFG SLC44A2 RAB22A SSR4 SFXN1 CYB5B CDSN ERMP1 RAB5A PGAM1 GLOD4 RNPS1 MRPS34 PHGDH LCN1 PRPF31 MRPL21 PREB ECH1 MYO1D NADK2 RMDN3 PARD6B NSF ERP44 EXD2 MRPS18B RNH1 BCKDHA RAB9A HSPD1 ABHD11 CTNNA2 GOSR2 APOA4 PHLDB3 PPIE NPM1 CLU DHTKD1 LSM7 PALS1 CD9 RPL4 ZC3H15 OGDH PNPT1 RPS19 SPR PDIA4 SMARCE1 XRCC6 ALAD MRPS27 STOM PDHB L2HGDH RHOG PLIN4 OAT ILF2 NANS RBM3 PDIA3 TCP11L2 SCO1 EXOSC6 SURF1 RPS28 LSM14A TBL2 MTDH VMA21 CASQ2 SCAND3 DHX9 RDH11 ATL3 RPL3 AIP NAGA SRRM2 HEBP1 GNAS HSDL2 TFRC PFDN2 CRK MAN1B1 GGH TIMM22 LYPD3 SVIP RUSF1 PPP2R1A ALDOC CCT4 CYCS TP53RK HNRNPF BAG2 MAN2B2 GLYR1 POLR2C AP2A1 EYS ABHD10 ACOX1 MAP4 TPD52 PSMG3 DDAH1 SMARCA5 CTNND1 ATP1B3 SH3BGRL3 MPP7 PLD3 SSRP1 NOC4L ELOB DDX23 BUD23 SRP14 ADPRS MMUT PRPF8 NAPA ILF3 MT-CO2 UQCRQ MRPL9 SPTBN2 SORT1 HNRNPA3 COPG2 NDUFS4 TRIQK ARSA KIF5B PLPBP RHOC TUBB8 ZC3H18 PTBP1 PURA EPHX1 LARP7 RCC2 TMX3 PGAM2 IARS1 ECE1 GORASP2 MRPS26 MYOM3 SLC1A5 SUMF1 ADAR SH3BGRL GPD1L EIF3G EFHD2 VPS28 DNPEP IVL INTS11 GGCT SCRIB FDPS MRPL17 POLR1C GMPR2 MTPN DHRS7 UBTF API5 CD47 PKM DCPH1 PRH1 PDCD6IP ADPGK DLG1 SQOR DMD RPS4X GSDMA UFC1 CRABP1 SIAE ATP5PO RBM10 COPS3 CMC2 PLIN3 PDLIM5 HIGD1A NCS1 HSD17B12 TIMM9 CNP COPS7B CTBS SERPINB3 SLC25A13 MPST TMEM256 MRPL23 ENY2 ISCA2 NDUFB7 FIP1L1 RBM22 ACTB TPD52L2 CCDC47 SLC25A12 MFAP1 ARG1 CD44 MED4 RPS18 RPS26 RPRD1B DPYSL2 TSPAN6 CDC5L ANXA7 RRP1 ACTN2 MSTO1 MIF RALA PYGM FLOT1 SNRNP70 LSG1 CAT COPB2 GNS GOT2 AP1B1 DES HS2ST1 G3BP1 NPC2 TKT TALDO1 PPT1 FIS1 EMD LACTB NDUFB3 PPCDC IDH1 TMED1 PRPSAP2 UQCR10 ALKBH5 PPID SF3A1 AIF1L PGD VCL DBI RPL8 PKP2 PDP1 MACROH2A2 SRP68 GRWD1 EIF4B MRPS22 LMNB2 COMT MISP ENO2 LRRC1 CTCF RPA2 THUMPD1 PIGR HDGFL3 EXOSC3 S100A13 ITGA2 RBM8A MTRES1 NIP7 PACSIN3 PIP PMVK TMPO COX7A2L NCSTN TPK1 PGRMC2 KARS1 ARPC2 TIMM17B CISD2 RPL37A CHMP6 EIF6 NDUFA10 CPNE1 RPS15A COPZ1 SCAMP2 ASF1A SDHB CNBP MRPL44 FTO TXNRD2 DDB1 KRT6B MRTO4 SNRPB2 NUDT21 MYH7 PDCD10 MAL2 TOR1AIP2 RBBP4 DSG1 TBCA TTC1 SRRT TRIM28 SOD2 EXOSC4 CPT1A YWHAG KAT7 HADHB CNDP2 RAB13 CTBP1 CTSL XPO1 NCAM2 PON2 MRPL24 CPNE3 FKBP8 MRPL3 F11R CAPZA1 LSM2 ZG16B MAGOHB CDC50B GNA13 EFTUD2 IDH3A FDX1 TRA2B DSTN MRPS6 DHRS7B PITRM1 MMAB GRN GMFB CEMIP2 YWHAE GLRX3 PAM16 HLA-A CLIC3 SEPTIN9 MECP2 SNX3 SFN NDUFB9 PSMC4 SRSF9 MRPL1 KLK3 MPHOSPH8 AGR2 PRAF2 TAX1BP3 FBP2 SMS EIF2S2 NUCB1 EPB41L5 CREB1 ABHD12 WWOX RPS3A HNRNPUL1 CPT2 BRI3BP NHP2 FUS CFAP99 AGA PYROXD2 FAM3C FARSB PSAP PIP4P1 ARHGDIA UBE2V1 TUBB3 S100A8 SCRN2 PRSS3 C8orf82 RAN CPPED1 GATD3 CCAR1 SPTLC1 MAPK3 SRSF1 ARPC5L APEH ATP6V1F PTPN1 S100A7A EIF4H ATP6AP2 CACYBP ANXA4 SMR3B THYN1 UBE2K PPIL1 JCHAIN GPX4 GFRA1 COL6A2 SUOX PRMT5 GOLM2 PTGFRN BSG LSM4 TMED10 LIN7C CTSB ATXN2 S100A9 TXNDC5 FKBP9 NT5C RRS1 HEBP2 RPS9 NQO1 MYO15A PPAT MLEC PPIA VAMP8 GUSB NPDC1 TMCO1 UFL1 ACBD5 ANP32B HSD17B4 NME3 PSMD13 HSPA5 ESYT2 NOL3 DNAJC3 ARF6 NDUFS5 ARMC10 SLC6A14 PSMD14 SEC61B TOP2B FGG CLIC4 RUVBL1 MRFAP1 RBX1 CLTA GSTZ1 VAT1 RAB21 ME1 PABPN1 ATP2A2 PEBP1 ARL1 FUBP1 SF3A3 ENDOD1 DHODH GFM1 RBBP5 SYCP1 MRPL12 IMPA2 GALNS PTPA DPP3 FUBP3 NDUFB4 PPP1R12A SIGIRR CYRIB DAZAP1 SF3B1 LTF MRPL39 PCBD1 MRPS23 PSME2 KTN1 OSTF1 RBM14 ATP5PB FBL ALDH3A2 NDUFB8 MRPL48 DNAJC8 UGP2 VPS35 DDAH2 LAMTOR3 MRPS17 SET OLA1 VMA22 MACROD1 FTSJ3 RPS20 HNRNPH2 MREG TRAF3IP2 RPL14 S100A11 NIT2 TXN RRAGC TMED7 EIF3J MRPL18 NDUFA5 ENO3 H3C1 BAG5 SNRPE COPS6 PAPSS2 HACD3 ARL8B ITGB1 EEF1D FARSA MYOM2 FLNB PFDN1 ATP6V1G1 ACSL1 GOSR1 HADH POP7 GPI VDAC3 MYOM1 DCUN1D1 STX8 ARCN1 PSMB1 UQCRC2 PHPT1 RPL10 ACTA1 JPH2 SYPL1 CAP1 DNAJB11 POLG2 TANC2 APOD PGLS NUMA1 ATP5PD LUC7L ARPC1B PDXK EBAG9 PSMB3 PAFAH1B2 AK3 IER3IP1 SNX5 HNRNPM ATL2 RPL5 GPR142 SKP1 DDX6 KRT1 UBE2V2 VBP1 HP ITGA3 EIF4A2 THRAP3 NOP10 TPM4 PBXIP1 BAG6 BTF3L4 LARS1 IDE TMED9 PSMA1 LONP1 TPM3 MIX23 NDUFS1 RAD23B MCFD2 CADM1 DLST FEN1 PCBD2 MRPL50 PPA2 VIM EEF1B2 LRPAP1 NUDT5 PRDX6 MRM1 NARS1 NUCKS1 EIF4A1 POLDIP2 SCFD1 SRP19 LMNA TACO1 MYG1 LDHB ZMPSTE24 TATDN1 PDS5B MTHFD2 SEZ6L2 SCCPDH ELOC RPN1 PRMT1 PRPF3 MTA2 CIB1 ALYREF PPIH IMP3 LMAN1 MORF4L1 UNC80 RPL18A HSD17B10 ERLEC1 BPNT1 PSMC1 CSE1L RPS12 NCBP1 SKIC8 STOML2 RPL15 RBM25 COL9A2 RRAS2 HMGB3 ACAT2 MYL1 GDPD3 PHB1 ERG28 BARD1 LNPEP PPA1 NINJ1 FBLL1 RPS7 SHMT1 GNG12 CLNS1A TRNT1 BCLAF1 CAPRIN1 AUH SRSF3 RAB6A PPP4C PAICS HEXB PPP1CC POLR2H ALDOA NAPRT CYC1 L1CAM SEC22B BID AHSA1 HEXA HDGF CCDC51 COL6A1 HMG20A EIF4A3 RPA3 CDC37 ISOC2 CCT8 RPL21 AZGP1 NDUFB6 CYB5R3 IMPDH2 CCT2 GLB1 PTGES2 PWP1 PSMD6 DOP1A IARS2 PRDX3 RPLP1 GAN GATA3 SLC3A2 CDK5RAP3 DNPH1 WDR77 CASP14 SCARB1 GRSF1 FXN GRB2 SPINT2 REEP6 SART3 COX5B UQCRB CSTB FUCA2 PGM2 ABAT PUS1 MBD3 WARS1 DDX47 ATP5F1B ELAC2 DPP7 LSM3 SOD1 IMMT MRPL45 BLVRA MRPL19 PSMD2 SGTA PRKAR1A PRKDC TMED4 CLPB COX7A2 MRPL55 DCD KPNA4 SAR1A CGN HNRNPD PSMG2 MYH4 EHHADH SH3GLB2 LXN COPG1 ITGB5 ATP6V1B2 NUCLEOLIN ACTN4 FKBP2 BPNT2 MCM5 RAB1A MRPS21 NDUFA13 GZMB PPP5C MB EBNA1BP2 EZR PIR CLPP FAHD1 SMARCB1 NXF1 ISOC1 ARL3 NUP43 ACTR2 PFDN4 PURB YARS1 SMC3 PPIB LRRC47 SPCS2 NKPD1 BCAP29 ANXA1 PSMB4 HBB CAST ATP5F1D SCRN1 LYRM4 RRAS LMAN2 MIEN1 CTPS1 PPM1G GBP1 CUTA BAZ1B ATP6AP1 RHOB YBX3 MVP LAMTOR4 TMEM65 OXCT1 MRPL27 HTRA2 GPRC5A ACTG1 TRIM23 RPL28 RAB11FIP1 TDRKH EXOSC2 DNAJC9 MRPL47 PSMA6 HNRNPU ACTBL2 ARL6IP5 NIPBL COPS5 FKBP3 LAMP2 RBM39 HNRNPAB B3GAT3 STX10 EMC2 RPL10A STAU1 ALDH2 HDLBP ATP1B1 CLTC SPRYD4 TMOD3 PEA15 FUNDC1 TMX4 DMBT1 PPP1R7 MAN2A1 EIF4E IMP4 KDM1A HSPG2 UPF1 CARS1 ADI1 CHTOP MCAT NDUFS8 NLRP9 GANAB EIF3I PSMC3 RHOA DNAJC19 EIF4G1 RTN4 XRCC5 VAPA SCAMP1 SPTAN1 SAFB G6PD BRIX1 RPS21 COX5A GMDS SURF4 PRCP SHMT2 CD59 HAGH CTSA PEX11B PDLIM1 RCN2 HADHA SLMAP MCM6 TPRN RSL1D1 H1-3 RAB10 RAD21 BUB3 AATF CYP1B1 PSMD11 RAB2A ATIC STX6 STX7 GNL3 MOGS CRELD2 RPS25 CHCHD1 PRPF19 CHP1 PATL1 TCOF1 SELENBP1 MANBA LSM1 ICAM1 PIN4 VDAC2 RANBP1 TXNDC17 PGP CANT1 ACOX3 SERPINA3 MRPL41 AK2 ACTR1A PEPD CD46 EPPK1 SNX6 PABPC1 ACOT13 TPI1 PNN CLDN7 ANP32A MRPS10 TSPAN15 CUL3 AP1S1 UBXN1 NDUFA2 GSR AGR3 AIMP2 PYM1 ARFRP1 BAX SLC25A11 IGF2R ELAPOR1 CANX RPP40 ERGIC3 PSMA4 MYH9 ADAM10 SLC25A6 C2orf68 PITPNA BCCIP MRPL20 DNLZ GNB1 TNNI3 CCDC90B PLCB3 MRE11 DDR1 SNAP23 PLBD2 RAB7A LRRC15 DSP RPF1 COX20 NDUFA9 SFTPA2 PPIC COX6C TOP1 CASK SYF2 CREG1 MRPL22 CTNNA1 CFL1 USP39 ARPC5 MYBBP1A UTP18 MCM4 PARK7 PAFAH1B1 DYNC1H1 TMX1 ARPC3 SLIT2 EIF3D LMNB1 PCBP1 CFAP20 MUC5B HARS1 SRSF10 PRKCSH NPLOC4 ERLIN2 ACTR3 MRPL49 DARS2 UGGT1 MYOZ2 SEC61G PHF5A RAB3D ADK ARL15 FABP5 KIAA1671 ANXA6 DAG1 HNRNPH1 PDF NOP2 PMPCB CLDN3 DARS1 RABL6 GALNT2 HMGB2 GSTM3 RAP1B ALDH1B1 FUT8 GAR1 CCT3 MRPL37 XIRP1 FDXR RPL24 BTF3 SLC7A5 TFAP4 CBX3 ATP5F1A FAAH MARCKS NACA PSPC1 IDH2 SARS2 TIMCC TTC19 EPCAM RAB31 TEX10 SIN3A ERP29 RDX AGK PTMA RUVBL2 DECR1 CELSR2 ALDH6A1 LRRFIP2 RCC1 RAB27B RPN2 MRPL11 CAPNS1 PUM3 RPS16 SUCLG1 DNAJC10 PDIA6 LSR GLRX5 BOLA2 IPO5 DNAH11 HAX1 ALDH9A1 GLUD2 ANP32E RALY PYCR1 GLUL MRPS33 GSS PPP1CB ZNF207 PTRH2 TMEM179B SAMM50 RPL23 TRIM25 NAPG HNRNPL SNRPA PFKP AIMP1 SUPT16H ENTPD8 SAE1 GCSH SLC44A1 NPEPL1 ATP1A1 CALML5 EMC8 SF3B5 DDRGK1 RAB1B DCPS GFUS LRRC10B CAPZA2

Column: PRCA-13-na-s002.xlsx-C-N-C_N_Master_tamoxifen-Unnamed_8
Caption: the localized change in abundance in the nuclear (Sn) or cytoplasmic (Sc) subcellular compartments (**Table S3**)  Supporting Information  Click here for additional data file
Genes (1707): SSBP1 TTN RBM14 SVIP LAMP1 RAB3A PPP1CA CZIB KYNU CALML5 PABPN1 NUDC PGP CKMT2 CRK GRPEL1 ARFIP1 LRRC15 SH3GLB2 ACADS MANBA ERP44 UQCRB DES AKR1A1 EXOSC2 OAT FABP5 PTCHD4 MIF RPS3A GAPDHS ANP32B SPCS3 TIMM9 TMEM43 KLHL22 NDUFB1 RAB1A PRSS3 GMFB CIB1 SEPTIN9 MRPL39 PPIB MGME1 RCN2 MT-CO2 PSMD9 GOT2 SKP1 PLBD2 NUDT5 FKBP5 RAB31 SGTA STOM KPRP METAP2 ACTN1 THUMPD1 STMN1 PLCB3 PSMD11 PPP1R12A BCAS2 M6PR PMVK PRPF4 ARPC3 MRPL12 RRAS ACBD3 TP53RK SRPRB ITGAV ATL3 CTPS1 RAB5C ALAD PUDP PYGM RPL12 RAB6A RANBP1 ARCN1 SARNP PPIE MYL2 ABHD10 MORF4L1 RBBP4 NDUFV1 MYH10 PHB2 KPNA2 UBE2I PCK2 RIMS4 IER3IP1 G3BP1 CTSB PGRMC1 TFRC PSMG2 METAP1 TRMT10C FBP2 RABL6 LMAN2 ACP2 DNAJC19 REXO2 ANXA3 NADK2 RNASET2 ATP5PB MYH9 SEPTIN8 TNNI3 ELOB PLEC EMC2 TALDO1 TRAP1 NDUFA8 ATP5PD ACTR3 PDCD5 RPL37A PLS1 NONO DRG1 PSME1 UBE2V2 RPL21 DDX1 SEPTIN11 HSPA9 CCT8 HPRT1 PSMA6 STOML2 CLU GZMB GLB1 PLOD3 RAB5B ACOT13 HINT1 PPM1G GLO1 SELENOS PSMA4 RAB25 TUBAL3 RPL35A EMC7 KPNB1 NFU1 RALY CDC5L UQCR10 MSRA SNRPD1 HNRNPU BID RPL23 DMBT1 ALDH7A1 SUPT16H VBP1 CNPY2 AKR7A2 CMC2 LMNA PUS1 NCBP2 MRPL3 PSMB5 ZRANB2 DCUN1D1 CA12 PFKL CAPZA2 CHCHD1 RPS28 FTH1 HP PPIC DHRS7 PSMA1 NAA50 FAM3C DNPH1 SYPL1 HSPA1A MYH2 MRPS6 RPL17 HMGB3 PSMB1 TMEM167A SF3B5 ETF1 SRSF6 RAB7A MRPL4 GAA NDUFB3 XRCC5 DNAJC2 MYDGF FKBP2 MAP4 PSMD13 COA7 RTN4 PSAP SF3B1 TPD52L2 EDF1 NECTIN2 PPP4C PABPC1 G6PD CBX1 TUFM DARS2 UBFD1 COPG2 H1-10 LRPPRC CD63 CPPED1 CYCS HSPD1 TACSTD2 GFUS VPS28 IMPDH2 EIF4G1 F11R RPLP1 XRN2 SERPINB4 GDPD3 ACTBL2 SEC22B CDSN DBI DCTPP1 EXOSC4 EEA1 TCP11L2 MRPS15 COX7A2L HLA-A SPOUT1 TPM4 CD81 MRPS22 RPS9 RPS15 SQOR GTF2I GRN MYH14 DCTN2 HSPA8 RPS24 UGGT1 NLRC4 ACADVL MYBPC3 ALDH1B1 LEMD2 DNAJA1 SRSF1 CORO1B GIPC2 IDH2 CCT5 RAN HP1BP3 STC2 GLA DNAJC3 PSMD2 SUOX GDI2 SAR1A UROD ACP1 SCCPDH TXNDC12 CLIC4 GABARAPL2 CTSH HAX1 FDXR CROCC DPYSL2 PRDX4 NDUFS1 VCP TST EIF4B RPL10 BTF3 HBB CLPB GNB1 MCCC2 CNBP SORD CTNNB1 MLPH SCRN1 GMDS WARS1 MRPL46 RPA3 GALC EEF2 PRPSAP2 BOLA2 NUCB1 HSPA5 ACAA2 S100A3 MRPS28 NAXE CEP192 MCTS1 IVD ITGA3 ASAH1 TUBB PREB SRP54 EIF4E DHTKD1 G3BP2 DCTN3 TMED1 NIPSNAP1 GGCT STX3 UBE2L3 TANC2 HNRNPA2B1 SEPHS1 TAGLN2 SERPINB12 RPS13 NDUFS5 PPP1CC HPCAL1 GATA3 CRABP2 NPC2 PIR DSC1 HINT2 ARG1 PNPT1 GBP1 SELENOT FLNA DNAJC8 RPS5 PCYOX1 NDUFB6 LSM5 MYL11 SPAG7 FLNB AARS1 GIPC1 GSTO1 MAPRE1 SRSF9 COMT HNRNPA0 ARL8B TATDN1 RPS16 TXN2 EIF3D CALU BAG2 VDAC3 EIF3J KARS1 PSMG3 RPS25 ATP1B1 ACTA1 ATP1B3 SERPINA3 RPL31 CCAR2 IDH3A DENR SH3BGRL NUCLEOLIN NUDT21 ME1 TMEM205 LCN1 AGR2 RTRAF TUBB6 MYH7 CADM1 C3 RUVBL2 PHGDH CRIP2 REEP6 EEF1B2 CAND1 RPL27A GPD1L PLEKHG4B MAT2B STX10 RPRD1B ELAC2 PHPT1 HIBADH CDH1 RAB22A EIF2B2 WDR77 LGALS7 CLDN7 EEF1A2 ATP5ME MDH2 RPS7 PAIP1 MRPL28 NCS1 CDC42 FKBP9 NPM1 GLRX5 HEXA CYB5R3 RPS20 ERO1A SUCLG1 MACROD1 ACTL6A CLPP PFN1 MRPL53 PSMB2 PSMD4 CIRBP PPAT SNRPA1 ETFA SERPINB3 LTF ADRM1 RPS18 NQO1 CARS1 AK3 ILF3 NCBP1 HSD17B4 PPCDC S100A13 SCPEP1 BDH1 MYH4 CSTB S100A16 ARL6IP5 HDGFL3 ACSL1 RPS14 ARHGDIA SOD2 CNPY3 C1QBP NDUFA13 P4HA2 ANXA7 GLOD4 TNFAIP8 RPL14 ACAD9 CPNE1 LAP3 RCC2 EPPK1 RPS21 PDCD6IP CRYAB GPI PITPNB DLG3 ALDOC S100A7 COX4I1 YWHAB SEC61B RAP1B MANF PSMB3 NOP16 PSMC3 PTMA GOLGA2 MTDH GPX4 APEH ATP6V1D PDLIM1 SERPINH1 ADPRS BPNT2 RAB14 DSC3 VAT1 FEN1 GID8 CEACAM5 TRNT1 NDUFA2 MRPL22 HSCB RAD23B HEBP1 NANS MRPS18B HNRNPR MRPS34 ETHE1 MATR3 CPOX GMPR2 SRP68 MCFD2 SFXN1 BCCIP LSM3 FDX1 E2F7 EFTUD2 ETFB PSMA2 BSG PPP1CB PURB SSB RPL22 RFC4 BCAM CD99 SDSL YBX3 APMAP NPEPPS DARS1 PCMT1 CTBP1 DAAM1 SRSF7 FLNC CISD1 RPL6 PIN4 EHHADH DNAJC5 AZGP1 RBM3 ENPP1 ELOC HMGCL AIMP2 S100P AHCY SLC6A14 U2AF2 SLC25A1 RPL9 PSMC5 NPM3 GPD2 FUBP3 CTSA DDOST RPL38 DCPS LSS ZG16B GRWD1 TIMCC DKC1 LSM4 HK1 PRKCSH GSS RPP40 CELSR2 RPL23A BPIFA1 SARS2 SMR3B TPP1 ZNF787 PFDN5 DDX6 DLST MPG PRKDC UBE2V1 ZC3H15 SPTBN1 CTNND1 MCM4 PAFAH1B3 TXN KHSRP GSR SCP2 CYRIB HSP90AA1 COX6B1 HCCS STX4 RMDN1 NAGLU CA2 RPLP2 SF3A3 AIMP1 PDCD10 DAG1 S100A9 PAFAH1B1 ESYT2 CBR3 CTBS TUBB3 FARSB NHERF2 TJP1 SLC44A2 LYAR CALML3 CALR SRSF3 H1-5 PPP1R7 CISD2 PDAP1 TRA2B THEM6 TSFM BCAP29 NIFK RAB27A COPB2 PRMT5 CTTN PRKAR1A BAX GRHPR PLIN3 TOLLIP DMD ARFRP1 ENO1 APEX1 TOMM20 RPS29 PDIA6 SF3B6 TMED7 OTUB1 EPCAM ACTN3 RABIF COPS3 SDF2L1 MCM2 IQGAP1 RBBP7 RAB10 AGMAT CD59 STIP1 CYC1 HNRNPH1 RPL18 TRIQK JUP PYGB LSM7 ISG15 SUMF2 NAGK PSMD12 ANP32A CARHSP1 NCSTN RAB27B GSTM3 MAPK15 NRCAM SDHA ITGB5 COA3 HAUS3 GNAI3 BPNT1 RNPS1 ABHD11 AGA CLIP1 NOL3 YWHAG MRPL41 PRPF19 NT5C2 EXOSC6 COX5A HSD17B10 NHP2 RTCB LACTB2 ALDH6A1 CMC1 HNRNPM NSDHL MYOF NIP7 MTX2 ITGB6 POLR2H NHERF1 RAB4A LGALS1 DDX27 MAN2B1 SYNCRIP MRPL40 PTGFRN RACK1 HNRNPF NACA EEF1D DNAJB1 ADPGK PSMD8 CPSF6 AHSA1 MRPL48 GDI1 TTR RPS11 STAT1 KIF14 TRMT112 RDH11 MRPS7 ATP2B1 CD55 LYRM4 UBA1 PFN2 DECR1 AGR3 ACTG1 TRAPPC3 PIGR ARHGAP1 STX8 AKAP4 C2orf68 HEXB RPS6 PYM1 ARRB1 OLA1 SPRR1A CHMP4A MRPL37 SNRPB2 CHCHD3 CCT4 KDM1A CD9 OGDH SF3B3 PIP4K2C ALYREF SMPDL3B SGSH HARS1 CYB561 IPO5 DDB1 MMUT HSPH1 SRP19 OXSR1 SRSF5 FH ABAT PGM2 RO60 APOA4 PTPN1 PSMA7 LRRC1 RPL24 HADHB VAPB ENO3 MYOM3 SSRP1 SND1 RPL13 GNA13 RHOG PSMD10 PEA15 HNRNPH2 TGM1 RAB13 TMX1 BUD23 ATP1A1 ACTB LETM1 COPB1 SERBP1 NAMPT CSDE1 RPS8 MYCBP RALB SCARB1 ASS1 PPP2R1A EIF6 CCT6A TSLIG3B CAPN1 MRPL11 CTNNA2 PNP XPNPEP3 EIF3I NSF HSPA4 CPNE3 NAGA HNRNPAB SNRPC PLP2 RPL19 PGM3 MORF4L2 PFDN1 PGK1 RPL5 HTN1 PDHB SYNGR2 TPM1 ESD MECR PDE6D MAN2B2 KPNA4 COA6 PSMD14 SF1 CLTA BCKDHA LSM6 BCAP31 ARPC5 PTP4A1 RAP1A CEACAM6 ANP32E MYOM2 VPS29 PATL1 PFDN4 PFDN2 ENDOD1 H2AC21 ALDH4A1 CYB5A IDH3B CCT3 CSNK1A1 PDHA1 WDR1 GORASP2 ACADM MAPK1 UBE2M AKAP8 CD2BP2 GGH FAF2 RBM8A LSM14A THYN1 SNX5 MPST ARL8A ALDH5A1 TUBB8 CHP1 FDPS LGALS3 HNRNPL PRDX1 RPL4 RPA2 PLOD2 TPD52 RTN3 H1-0 SLC25A6 TPD52L1 RPL11 PPIL3 TWF1 RPL36 PAM16 H3C1 NIPSNAP3A ENO2 GATD3 TXNDC5 SMC1A PA2G4 EIF3G UQCRC2 STX12 SNU13 MRPL47 SLC25A5 NDUFS4 TSN CAV1 ALDH3A2 VDAC2 PKM MRI1 CAPZA1 SF3A1 PTGES3 CAPRIN1 SNRPE DCPH1 TRIM25 DNAJA3 PEBP1 HDDC3 FASN APOD SYNJ2BP B2M PPP2R5E DAP3 ADK EZR RPL18A ASF1A MRPL50 TARDBP IMP4 RAP2B FBP1 HINT3 MDH1 SFN NDUFB9 BLVRB IMP3 ERGIC3 SUCLG2 OCIAD2 ANXA4 COPS5 CRABP1 XRCC6 DDAH1 AIFM1 ITFG1 LGMN NMNAT1 SCAMP2 EIF5B LSM8 ITGA2 AP1S1 CPT1A NAPG DYNLL2 GLUL BAG3 CLDN3 NINJ1 HAT1 PRKAR2A MAT2A PNN NDUFB7 CKM ANXA5 COX7A2 BANF1 SPTAN1 HSDL2 PSPH MVD MTHFS NIF3L1 LPCAT1 STARD10 AK1 ARL1 BTF3L4 MACROH2A1 BLVRA NDUFS2 REEP5 MIEN1 PPP1R14B RRBP1 COXFA4 YARS1 ARL3 ADI1 PLPBP LGALS3BP SIAE LARS1 EXOSC3 GNAI2 HSP90AB1 PITPNA TUBA1C RBX1 NDUFA5 KRAS CMPK1 KTN1 ESYT1 HNRNPD SNRPA LAMP2 PSMC6 RNH1 CAPZB APCS YWHAH POP7 HDHD3 CANX ITGA5 FGG FBL LRRC59 LHPP MRRF DNAJB11 TMED2 CHID1 LAMTOR4 ATP5F1C ACAA1 RPS23 CLIC1 ATP6V1G1 NOP56 TBCA CNDP2 SDHAF2 MCM6 YWHAZ VDAC1 SAE1 SFPQ TMED4 TMED5 PIP SEC13 S100A8 CDK5RAP3 ISOC1 SNRPF CPT2 TNPO1 RPS26 LRPAP1 EPRS1 HDGFL2 COPS7B DTYMK GANAB SF3B4 SELENBP1 CLNS1A PITRM1 PSMD5 DSG1 CGN RPL7 UPF1 PDIA3 PIP4P1 DNLZ RAP2C DPP3 VRK1 RHOC PSME3 RPL28 ARPC5L PGRMC2 CSTA RSL1D1 CREG1 SLIRP BLMH NOP2 MRPL23 PTBP1 NPLOC4 BAG1 MVP SRP9 RPL8 EMC8 S100A7A NME1 PGD MRPS9 CHMP5 SEC11A SAP18 RUVBL1 SLC25A11 USP5 MARCKSL1 CSRP1 ISOC2 TGM3 TP53I3 MRPS16 ACTN4 SH3BGRL3 RAE1 ARPC2 MRPS17 PTRHD1 GFRA1 NAPRT PSMD1 GLG1 PCBD1 RAB11A RARS1 PACSIN3 ERGIC1 TCP1 VPS35 DDX5 PSMD6 CD276 S100A10 GRB2 PKP1 MB EMC3 LYZ ANXA1 SNRNP70 PMPCA POLDIP2 LAMTOR1 PDP1 BASP1 SPR RPL10A GCSH ILF2 TNNC1 PRH1 GALNT2 PGLS SSR4 PARK7 TMEM192 CCDC47 C9 TXNDC17 TUBB4B PDZD11 KRT18 LDHA PCBD2 ATP5F1D ABRACL MCM5 POLR2E PHF5A PMM2 HPDL SBSN SNAPIN UGDH HDLBP TXNL4A YBX1 RAD23A HADH PCBP2 PSMC4 RAB18 MRPL2 CPSF7 TRIM28 DAD1 TPI1 RAB35 IARS1 MTRES1 ATP6V1F RAB21 MIX23 TPBG MTUS2 CTSD NME3 DPM1 DDR1 ECHS1 RPS12 DHX15 NAP1L1 ASPRV1 GFM1 GNAS TFAM SDHB ATP6V1E1 IGSF1 SRRM2 HYOU1 EIF5 DNAJC9 ALDH9A1 VAPA BCAT2 VTI1B GAN FIS1 ANXA6 GNB2 VMA22 CHLSN DUT EEF1G COPS7A SIL1 ARF6 FUS LXN CST2 ZYX BUD31 LAMTOR2 HSPB1 PPA2 EPHX1 EIF4H PEPD PFKP SMU1 DLG1 PCNA PRXL2A GPRC5A IARS2 CTNNA1 P4HA1 TMCO1 NARS1 HMGB2 BUB3 DDX17 TRA2A ATP5MK PTGES2 RAB9A DHX9 KHDRBS1 PSMD7 EIF4A3 RPL3 FUCA1 MRPL49 TRIM23 ISCA2 PWP1 IDE VCL APRT NDUFB10 RPL15 COX6C MRTO4 GADD45GIP1 ACOT7 MBLAC2 H4C1 YWHAQ COPS8 TWF2 CYB5R1 POLG2 NXN PHB1 SLC25A24 MRPL15 TIMM13 ATP5F1B USP7 KLC1 POLE3 GOLPH3 PSMA3 SOD1 NT5C ACO2 ACAT1 SYCP1 CHMP6 DPP7 UBE2K FXN STX7 TACO1 SRRT TPT1 HMBS HEBP2 SPRYD4 PARP1 TKT PTPA UQCRH NAP1L4 SLC25A3 S100A11 MUC1 PRDX6 PNPO SNX3 CST3 MTPN CKAP4 ARF4 GSTZ1 YWHAE TUBB4A RPS4X PPIL1 CACYBP C8orf82 PSPC1 HAL ALDOA MRPS21 PRDX3 MYG1 STRAP DDRGK1 HDGF IDH1 LIN7C PMPCB MRPL9 STX6 CD44 MREG SPRR1B MGST1 TFG H3-7 RIDA DHODH H3C15 SNRNP200 DLD CBR1 CAT CBX3 MTHFD2 ERP29 SPCS2 TPRKB RAB3D NCAM2 ADAM10 OXCT1 RPS15A GALNS DBNL TBCB SMARCE1 FKBP4 SORT1 GNG12 GAPDH PTPRF HADHA GFER PGAM1 MRPL44 MOGS S100A14 PPP5C PAICS SNX6 TSPAN6 CDC37 LSM1 TMEM109 SHMT2 MRPS31 POR ACTR2 ECH1 ERG28 HTRA2 SNAP23 CSE1L PQBP1 LMNB2 SRM PPM1A PARD6B NAPA DCXR CTNNBL1 EIF2S1 CTSL LMNB1 PSMC1 RCC1 CHMP4B PRAF2 ITPR3 SDF2 CAP1 EIF4A1 MTHFD1 KRT6B UBXN1 POF1B CST1 MRPL13 HNRNPDL TMOD3 COX20 CBX5 RWDD1 GUSB MCM7 PSMB6 FARSA CAPNS1 PRMT1 MYL3 TOMM40 ACOX1 ARL2 PPA1 SLC35A4 PSME2 HNRNPA3 SLC25A4 ATIC MESD TXNL1 CLTB LARP7 HNRNPH3 GNPDA1 TARS1 GBA1 SNRPD3 GOT1 PDXK DDX39B SURF1 KIF5B COPE EIF3F ATP5PO VMA21 MCM3 SUCLA2 PRDX5 PSMC2 BAG6 ENY2 MRPS23 P4HB XTBD1 LRRC47 TOP1 PPT1 CFL2 SMS EIF4A2 MLEC GNPNAT1 FKBP3 L2HGDH DCD LYPD3 ATP5F1A HSPG2 PRCP PYCARD EIF2S2 SNRPD2 PRMT6 RPS3 CUTA MMAB PURA TOR1A PPIF NDUFV2 MRPL38 NHLRC3 ATPAF2 PPIA TAX1BP3 UGP2 SRP14 IVL AIP LLPH CD58 MCAT RPL34 ELAVL1 NDUFS3 COX5B CLIC3 HDDC2 PAFAH1B2 DNPEP HNRNPUL1 GMPS LSM2 RPL7A MRPL1 HMOX2 RAB5A SEPTIN7 RMDN3 BZW1 SUB1 CRELD2 STAU1 ANXA11 PCBP1 HSP90B1 LAMTOR3 DEK FKBP11 PSMB4 RPL30 SMIM5 VAMP8 FAM162A PYCR1 ALCAM PTRH2 DNAJA2 GLRX3 SFTPA2 MRPS26 CCT2 THOC7 NDUFB11 DTD1 NIT2 PSMG1 AIF1L CORO1C RDX MRPL17 NUTF2 PSMA5 PPIH HNRNPK TMPO DSP ATP5MG UBTF RHOB PRPSAP1 MAGOHB MRPL58 PRKRA MRPL18 DDAH2 NPEPL1 FUBP1 CYB5B FAHD1 SF3B2 PRPF6 GAR1 CLTC PSMB7 SCARB2 CUL3 JCHAIN GET3 RPN1 MTCH2 DCAF7 RPS19 ALDH18A1 AK2 MRPL55 CCT7 ACTN2 UQCRC1 DAZAP1 IMMT BRI3BP STXBP3 ACAT2 PRDX2 ITGB1 CFL1 STUB1 FTL RPL27 SCRN2 GNS GSTK1 CASP14 NR2C2AP TMED9 SLC3A2 CD47 ARF5 MRPL19 HTATIP2 DNASE2 ATP6V1A SHMT1 RPS2 DSTN EFHD2 ERH PDIA4 PACSIN2 RPP14 TMED10 KATNAL2 EIF3K GSDMA ATP6V1B2 SKIC8 IDI1 RHOA PRPF8 COPZ1 KRT1 OSTF1 TOMM22 LMAN1 SSR1 HAGH CS NT5DC1 AHNAK SLC1A5 TIGAR
